Paper: PMC11615650
Gene lists read by software from the paper's tables and supplementary files (Rummagene). Names were converted to human gene symbols, whatever the organism studied; row order is not kept.

Column: HSR2-7-e70236-s001.xlsx-Supplement_Table_S1-Row-names; HSR2-7-e70236-s006.xlsx-Supplement_Table_S4-Row-names
Genes (17): ABCB9, AP1M2, AP3S1, ASAH1, ATP6V0A1, CTSF, CTSL, CTSV, CTSW, CTSZ, DNASE2B, HGSNAT, KCNE1, NAPSA, NEU1, SLC11A2, USP5

Column: HSR2-7-e70236-s005.xlsx-Sheet1-Gene
Genes (109): ABCA2, ABCB9, ACP2, ACP5, ACR, ADRB2, AGA, AP1B1, AP1M1, AP1M2, AP1S1, AP1S2, AP3D1, AP3M1, AP3M2, AP3S1, AP4B1, AP4M1, ARSB, ASAH1, ATP6V0A1, ATP6V0A4, ATP6V0D1, ATP6V0D2, AZU1, BCL10, CD68, CLN5, CLTC, CTSA, CTSC, CTSD, CTSF, CTSG, CTSH, CTSK, CTSL, CTSO, CTSS, CTSV, CTSW, CTSZ, CXCR2, DNASE2, DNASE2B, ENTPD4, GAA, GALC, GGA1, GGA2, GGA3, GLA, GM2A, GNPTAB, GNPTG, GUSB, HEXB, HGSNAT, HLA-DRA, HPS4, HYAL1, HYAL2, IDS, IDUA, IGF2R, KCNE1, KCNE2, LAMP1, LAMP3, LAPTM4B, LAPTM5, LIPA, LRP2, M6PR, MAN2B1, MCOLN1, MFSD8, MPO, MYO7A, NAGPA, NAPSA, NEU1, NPC1, NPC2, PLA2G15, PPT1, PSAP, PSAPL1, RAB14, RAB7A, RAMP2, RAMP3, SCARB2, SFTPD, SGSH, SLC11A1, SLC11A2, SLC17A5, SMPD1, SORT1, SPACA3, SRGN, STS, TIAL1, TOM1L1, TPP1, USP5, VAMP4, VPS45
